Gene lists read by software from the paper's tables and supplementary files (Rummagene). Names were converted to human gene symbols, whatever the organism studied; row order is not kept.

Genes (9): PPARD, HADHB, ACADVL, CDK12, ACADSB, CPT2, ETFDH, PPARGC1A, CPT1A
Column: jciinsight-10-190780-s186.xlsx-Fig_2E-Unnamed_2

Paper: PMC12643520
